Paper: PMC4028822
Gene lists read by software from the paper's tables and supplementary files (Rummagene). Names were converted to human gene symbols, whatever the organism studied; row order is not kept.

Column: v1.xml-Table_1-Target_gene
Genes (11): SOCS1 CCL8 TGFB1 VEGFA IL10 AGO2 MAPK14 MMP9 IL6 TLR4 IL2
